Paper: PMC11171522
Source: Rummagene, which extracts columns of genes from supplementary tables. Genes are given as human symbols even where the study used another organism, and not in the table's order.

Column: ijms-25-05753.nxml-Table_3-Cytokine; ijms-25-05753.nxml-Table_4-Cytokine; ijms-25-05753.nxml-Table_5-Cytokine; ijms-25-05753.nxml-Table_7-Cytokine; ijms-25-05753.nxml-Table_8-Cytokine; and 1 more
Genes (12): IL5 IL4 IL10 IL2 IL27 IL13 IL6 IL9 IL21 IL17A IL22 CSF2

Column: ijms-25-05753.nxml-Table_6-Cytokine
Genes (5): IL6 IL21 IL5 IL10 IL17A

Column: ijms-25-05753.nxml-Table_11-Cytokine
Genes (10): IL17A IL2 IL27 IL22 IL10 IL6 IL9 IL4 IL5 IL13
